Paper: PMC10850682
Gene lists read by software from the paper's tables and supplementary files (Rummagene). Names were converted to human gene symbols, whatever the organism studied; row order is not kept.

Column: ard-2023-223850.nxml-Table_1-JAK_STAT
Genes (9): STAT2, JAK3, STAT6, STAT4, JAK1, TYK2, JAK2, STAT3, STAT1
